Paper: PMC11011743
Gene lists read by software from the paper's tables and supplementary files (Rummagene). Names were converted to human gene symbols, whatever the organism studied; row order is not kept.

Column: ijms-25-03607.nxml-Table_2-Genes_Ct_SCC
Genes (5): DSG1 KRT5 KRT6A KRT6C SERPINB5
